Paper: PMC7348149
Source: Rummagene, which extracts columns of genes from supplementary tables. Genes are given as human symbols even where the study used another organism, and not in the table's order.

Column: JCMM-24-8103-s009.xlsx-Sheet1-Additional_file_S9_The_subtype-specific_DEGs_in_immunoreactive_HGS-OvCa
Caption: DEGs were determined among the 653 immunoreactive HGS‐OvCa DEGs (Additional file S8, Additional file **S9**)  Supinfo 9  Click here for additional data file
Genes (103): IFI27, CCNA2, NUAK2, CYB561, HDGF, DLGAP5, TNS4, ARPC5L, RFXANK, KCNN4, ISG15, H2AX, EXPH5, CCNE2, PLEKHB1, PFN1, SIPA1L3, TDO2, RASAL1, TCF7, LRP8, SH2D3A, UBE2H, H2AC8, VANGL1, S100A11, LPAR3, KIF15, PIGR, HJURP, FOLR1, HMGCS2, SPDEF, ADAP1, CXCR4, PUF60, CDKN2A, DUSP4, SORT1, CDCA8, AGPAT2, TMC6, KLK6, IDO1, CNNM4, FAM174B, NPAS2, FUT3, TUBA4A, PNP, CASZ1, PCDH7, HOMER2, ESRP1, FASN, MAPK13, TCIM, H2AC18, TRAF4, ARF6, RECQL4, FOXM1, PI3, VTCN1, EPHA1, BBLN, TNFAIP2, SLC52A2, HTR3A, BOLA2B, CXCL13, CD82, KIF4A, AGMAT, TRIP13, PEA15, PPP1CA, RALA, DUSP10, MYH14, GDPD2, H3-3A, SLC5A1, H2BC5, SPC25, H2AC14, UGT2B28, KIF18B, CLEC5A, LYPD1, RNF19B, CYBA, ASS1, PRC1, VASP, EYA2, CRABP2, IL32, DNAJC10, SLC34A2, UBA1, HMMR, DNA2

Column: JCMM-24-8103-s009.xlsx-Sheet1-Unnamed_1
Caption: DEGs were determined among the 653 immunoreactive HGS‐OvCa DEGs (Additional file S8, Additional file **S9**)  Supinfo 9  Click here for additional data file
Genes (242): SLK, SESN1, LANCL1, TLE4, TCEAL4, N4BP2L1, PNISR, SFRP1, NELL2, LPAR1, KDR, MRPS14, PLCE1, NEK9, UBE2I, CNR1, MED6, DYNC2LI1, CORO2B, TACC1, LGALS2, SOCS5, TENT5A, GATA6, BICC1, GIPC2, KAT2B, BCL2, EID1, FECH, NEFH, HCFC2, OSBPL1A, NEK1, CACNB3, ACAA2, PPP2R2D, GNB5, BACH2, ZNF573, CHRDL1, GPR137B, XPA, RUFY3, LHX2, ZEB2, GULP1, ATRX, RPS6KA2, PRKAR1A, UBXN8, SPOCK1, DAPK1, DSE, MTO1, CEP57, HNRNPD, TXNDC15, MAN1C1, ADAMTS3, RBM5, ZFYVE16, SMPD3, ATP8A1, HBG1, ZNF211, WASF3, ERC2, PTPN13, RAD17, HTRA1, NTAN1, NAP1L2, PTPRZ1, PFKM, ITSN1, ACACB, PRKCA, CCDC93, MEOX2, DENND5B, SGCE, ARNT2, NAXD, CA11, DYNC2H1, ECHDC2, BNC1, ATP7A, GOLGA8N, WNT5A, METTL3, CAPN7, GET1, CLK1, HNRNPDL, GNAI1, PDGFC, AKAP11, GALC, SLC16A1, FDXR, ECI2, DPYSL2, GFPT2, FLRT3, RABGAP1L, GAS1, RHOBTB1, DPP4, CAPN3, ROR1, ANKMY2, MMP7, FRRS1L, CAV2, DZIP1, EPCIP, MARF1, SRSF6, ZDHHC17, LRRC49, COL16A1, GSTM3, TDRD3, LGALS8, AASS, MAGEL2, ARMC8, HDAC4, SYT1, CALB2, PLPP1, AKR1C2, EIF4B, RYR2, NLGN4X, COPS8, HNRNPA1, BCHE, SPATA7, FBXL7, KIZ, WNT2B, ALG13, ULK2, RAB11FIP2, WDFY3, CASD1, ZNF23, DDHD2, SCG5, LUC7L, WDR59, CTNNAL1, ABI3BP, HOXC6, VIPR2, FAM13A, KANK2, PRKD1, DPYD, FAM13B, PAXBP1, HBA1, PRG4, PCOLCE2, AMIGO2, PPM1D, FGF9, ZNF112, MPDZ, SMARCA1, STAG1, ADH1C, TGFBR2, PAPSS2, GSTA4, RGS4, SNX1, RCBTB2, GLS, IRS1, MNDA, NBEA, DDX50, EPHX2, NR0B1, PDE8B, MDFIC, UPK3B, IPO5, CREBL2, PLAAT3, PPWD1, ADH5, ZNF45, S100PBP, ALAD, AKAP17A, SLC4A4, ATP9B, MARK3, REEP1, C2orf68, DIXDC1, LXN, KIDINS220, TGFB2, LOC728392, HEG1, POGLUT2, FGF13, ARHGAP25, NPR2, DMD, CPE, HSD17B11, ENOX1, NSG1, FYCO1, QKI, RHOT1, RNF128, FRY, PROS1, ESD, CHST15, PCNX1, BMP4, ZNF177, TBC1D2B, RUNX1T1, NBR1, BBS4, PDPN, PDCD4, FZD7, MAP4K4, PARVA, SBSPON, RNF38

Column: JCMM-24-8103-s003.xlsx-Sheet1-Additional_Table_2_226_up-regulated_DEGs_in_immuereactive_ovarian_cancer
Caption: > 7, we identified 653 DEGs (Figure 2A), including 226 up‐regulated genes (Additional file **S3**)  Supinfo 3  Click here for additional data file
Genes (224): TOP2A, CCNB2, LRP8, HMGB3, KIF14, KLK6, SLC35A2, BOLA2B, JPT1, RHEX, PYCR1, CX3CL1, CD24, PFKP, HMGA1, MAPK13, ISG15, CLDN4, S100A11, RRM2, FXYD3, ADAP1, TMC6, DUSP4, MPZL2, GPSM2, TTC22, FUT3, ST14, MUC1, RNF19B, CLDN3, NPAS2, DYRK2, IDH2, IFI27, SLC5A1, IL32, H3-3A, KIF2C, KIF18B, NUAK2, HJURP, HMMR, H2AC14, INAVA, TFAP2A, VTCN1, PRC1, LCN2, JAG2, ECT2, CLDN7, SLC34A2, FOXM1, KRT23, LYPD1, AP1M2, EPHA1, TCIM, CNNM4, KIF20A, PFN1, TTK, SOX17, BCL2L1, CXCL13, SOX9, TNFAIP2, CEP55, SFN, GINS1, SPDEF, BAZ1A, SLC7A1, PLEKHB1, PEA15, CYBA, PAX8, GJB1, NCAPG, BCL11A, BBOX1, STIL, TK1, UGT2B28, CRABP2, KIF4A, PKM, ASRGL1, PPP1CA, CENPM, PUF60, GALNT6, MYH14, UCP2, PCDH1, FOLR1, TACC3, TUBA4A, TNS4, RASAL1, BACE2, HDGF, GFUS, ADGRG1, RFXANK, PCDH7, MCM10, ARPC1B, GRHL2, CASZ1, ARF6, MYCL, RALA, BIK, SIPA1L3, CCNA2, PAQR4, HTR3A, MYB, VANGL1, JUP, GDPD2, H2AX, DUSP10, VASP, EYA2, FASN, ARPC5L, CENPU, BUB1B, MCM4, TTC39A, TRIP13, VWA1, SORT1, RECQL4, H2AC8, DPP3, UBA1, MICALL1, HMGCS2, SPC25, MTHFD2, FAM174B, SH2D3A, DESI2, BSPRY, BUB1, DNA2, PRPF40A, KLK8, UBE2C, NEK2, TMPRSS4, CLEC5A, CD82, BIRC5, CENPF, LLGL2, PIGR, WWC1, CXCR4, TDO2, INHBC, TCF7, MREG, DTL, CDCA8, IRF6, MELK, CENPA, MECOM, ASS1, DDR1, H2AC18, H2BC5, AGPAT2, CCNE2, LPAR3, KCNN4, IDO1, SCGB2A1, ESRP1, SRPK1, RHOF, ELF3, DLGAP5, TPD52, MYO6, CDK1, S100A1, PKP3, PI3, TSPAN15, AGMAT, PNP, SLC52A2, CDKN2A, DNAJC10, WFDC2, EIF4G1, CLDN10, CELSR1, KIF15, HOMER2, CKS2, SLC39A4, CP, CYB561, UBE2H, TRAF4, BBLN, E2F8, PRSS8, SCNN1A, SORD, S100A2, CD47, PCLAF, EXPH5, PSAT1, EHF
